Paper: PMC11348331 (part 3 of 3)
Gene lists read by software from the paper's tables and supplementary files (Rummagene). Names were converted to human gene symbols, whatever the organism studied; row order is not kept.

Column: pnas.2401687121.sd04.xlsx-Sheet1-Unnamed_1
Genes (1727): AACS ABCA7 ABCA9 ABCB9 ABCC8 ABCG8 ABHD12B ABHD14A ABHD6 ABI2 ABLIM2 ABRACL ACACA ACE ACOT4 ACTL6B ACTN1 ACTN2 ACTR3B ACTR3C ADAM11 ADAM19 ADAM23 ADAM32 ADAMTS19 ADAMTS2 ADAMTS3 ADAMTS8 ADAT2 ADCK2 ADCK5 ADCY1 ADCY9 ADCYAP1 ADD2 ADGRB2 ADGRB3 ADGRL3 ADPRHL1 ADRA1B ADRB1 ADTRP AEBP2 AFF3 AGAP2 AGBL4 AGMAT AHNAK2 AHR AIRIM AJAP1 AK5 AK7 AK8 AKAP5 AKR1C1 AKT3 ALDH1A2 ALDH1L2 ALDH8A1 ALS2 AMER3 AMPH AMY2B ANGPTL1 ANGPTL6 ANK3 ANKMY2 ANKRD27 ANKRD30BL ANKRD33B ANKRD42 ANO3 ANTXR2 ANXA11 AP1G2 AP1S1 AP1S3 APBA2 ARAP2 ARC ARFGEF2 ARHGAP18 ARHGAP20 ARHGAP26 ARHGAP32 ARHGAP44 ARHGEF28 ARHGEF3 ARHGEF33 ARHGEF7 ARK2C ARK2N ARL15 ARL4D ARMC2 ARMC9 ARPP19 ARPP21 ARSJ ARSK ART3 ASAH2B ASAP1 ASIC2 ASXL3 ATG16L1 ATL1 ATOH7 ATP23 ATP2B1 ATP2B2 ATP2B4 ATP6V1H ATP7B ATP8A2 ATP8B1 ATRNL1 AUNIP AXIN1 AZIN2 B3GALT2 B3GLCT B3GNT2 B3GNT4 B4GALNT1 B4GALNT3 BACE2 BAIAP2 BAIAP2L2 BASP1 BATF3 BBIP1 BBLN BBS7 BCL11A BCL11B BCO2 BDNF BEAN1 BFSP1 BHLHE22 BHLHE40 BHMT2 BICDL2 BIN3 BIVM BMAL1 BMP8A BMPER BPGM BRINP1 BRINP2 BRINP3 BSN BTBD10 BTBD9 BTC BTNL9 BZW2 C11orf87 C11orf97 C16orf95 C1QL3 C1orf115 C1orf159 C1orf226 C1orf53 C2 C20orf203 C2CD3 C3orf80 C5orf34 C8orf34 C9orf40 CA10 CA11 CA7 CABCOCO1 CABYR CACNA1B CACNA1C CACNA1D CACNA1E CACNA1F CACNA1G CACNA1H CACNA1I CACNA2D1 CACNA2D3 CACNB3 CACNB4 CACNG2 CACNG3 CACNG8 CADM2 CADPS CADPS2 CALHM1 CALHM2 CALN1 CAMK1 CAMK1D CAMK1G CAMK2A CAMK4 CAMKK1 CAMKK2 CAMSAP3 CAP2 CARMIL1 CARMIL2 CARNMT1 CATSPER2 CATSPERE CBLN2 CCDC112 CCDC138 CCDC14 CCDC157 CCDC171 CCDC177 CCDC24 CCDC28A CCDC3 CCDC34 CCDC6 CCDC68 CCDC74A CCDC77 CCK CCKBR CCL28 CCNB1 CCNYL1 CD276 CD52 CD6 CD8A CDC40 CDCA5 CDH10 CDH11 CDH12 CDH13 CDH18 CDH2 CDH22 CDH6 CDH8 CDH9 CDHR3 CDK14 CDK5RAP1 CDK6 CDK7 CDKL2 CDKL5 CDON CDYL2 CELF4 CELF5 CEMIP2 CENPF CENPT CENPW CEP112 CEP15 CEP162 CEP19 CEP70 CEP85 CERS6 CFAP119 CFAP210 CFAP221 CFAP251 CFAP263 CFAP43 CFAP44 CFAP46 CFAP52 CFAP65 CFAP69 CFAP96 CHAC2 CHAF1A CHAF1B CHD5 CHEK2 CHGB CHMP3 CHN1 CHRM2 CHRM3 CHST8 CHSY3 CIAO1 CIBAR1 CIDEA CIMIP5 CIP2A CIT CKMT1A CKMT1B CLBA1 CLDN12 CLEC2L CLIC2 CLK4 CLPSL1 CLSPN CLSTN2 CLVS2 CLXN CMTM4 CNIH2 CNIH3 CNKSR2 CNNM1 CNR1 CNTD1 CNTN4 CNTN6 CNTNAP1 CNTNAP2 COA6 COBL COG1 COG6 COL21A1 COL22A1 COL24A1 COL26A1 COL5A2 COLEC11 COLQ COMMD9 CORO1A CORO2A CORO6 CPEB1 CPNE4 CPNE5 CPNE7 CPNE9 CPOX CPS1 CPVL CPXM2 CRABP2 CRACDL CREB3L1 CREG2 CRHR1 CRIM1 CROT CSMD1 CSMD2 CSMD3 CSRNP2 CTDSPL CTNNA2 CTNNAL1 CTSS CTXN1 CYB561 CYP26B1 CYP2C8 CYP2E1 CYP4X1 DACH1 DACH2 DALRD3 DAW1 DBF4 DCC DCDC2 DCHS2 DCLK1 DCX DDAH1 DDB2 DDN DDX10 DENND3 DENND6B DGAT2 DGKB DGKH DGKI DHDDS DIRAS2 DKK2 DLG2 DLGAP1 DLGAP2 DLGAP3 DLK2 DMC1 DMD DMGDH DMXL2 DNA2 DNAAF1 DNAAF10 DNAAF11 DNAAF5 DNAH5 DNAH6 DNAH7 DNAH9 DNAI4 DNAI7 DNAJC2 DNAL1 DOC2A DOCK3 DOK6 DPCD DPF1 DPH1 DPP10 DPT DPY19L2 DPYD DPYS DRC1 DRC2 DRD1 DRD5 DRP2 DSCAM DUSP14 DUSP19 DUSP2 DUSP6 DYDC2 DYNC2LI1 DYRK2 DYSF DZIP3 E2F1 E2F3 E2F5 ECT2 EEIG2 EFCAB6 EFCAB7 EFNA5 EFNB2 EFNB3 EGR3 EGR4 EHD3 EIF4E1B EIF4E3 ELAPOR1 ELAVL2 ELAVL4 ELK4 ELOVL4 EMB EME2 EMX1 ENC1 ENPP5 ENTPD7 ENTREP2 EPB41 EPB41L4B EPHA10 EPHA4 EPHA5 EPHA7 EPHB6 EPHX4 EPOP ERC2 ERCC6 ERFE ERICH3 ESRP1 ESRRG ESYT3 ETS2 EXO5 EXOC6 EXOSC9 EXPH5 EXTL1 F12 FAAH2 FABP3 FABP6 FADS3 FADS6 FAM135B FAM161B FAM163B FAM227A FAM228A FAM241A FAM241B FAM78A FAM78B FAM81A FANCA FANCM FANK1 FAP FAR2 FARS2 FAT3 FAXC FBXL16 FBXL2 FBXL8 FBXO16 FBXO31 FBXO32 FBXO34 FBXO40 FBXO41 FBXW7 FEZF2 FGF12 FGF14 FHL2 FKBP14 FKBP1B FLNB FLRT3 FMN1 FMN2 FMNL1 FOXP1 FOXP2 FRAS1 FRK FRMD4A FRMD6 FRMD8 FRMPD4 FRRS1L FRY FSCN3 FSD1 FSD1L FSIP1 FSTL4 FSTL5 FTCD FXYD7 FYRD1 FZD3 GABBR2 GABRA3 GABRA4 GABRA5 GABRB3 GABRG2 GABRG3 GABRQ GAL GALNT11 GALNT12 GALNT14 GALNT17 GALNT9 GALNTL5 GALT GAP43 GATB GBA1 GBE1 GCNA GCNT1 GCNT4 GDA GDAP1 GEMIN2 GEN1 GFOD1 GFRA1 GFRA2 GINS1 GJC1 GLB1L3 GLCE GLDC GLP2R GLRB GLRX2 GLS GLS2 GLT1D1 GLT8D2 GMCL1 GNA15 GNB1L GNB3 GNB5 GNPNAT1 GNPTAB GOLGA6L10 GOLGA6L4 GOLT1A GOLT1B GPAT3 GPATCH2 GPHRA GPHRB GPR150 GPR153 GPR180 GPR22 GPR26 GPR37 GPR63 GPR68 GREM1 GRHL1 GRIA1 GRIA2 GRIA3 GRIK2 GRIK3 GRIK4 GRIN2A GRIN2B GRK6 GRM1 GRM2 GRM5 GRM7 GRM8 GSDMB GSE1 GSG1L GUCY1A1 GUCY1A2 GULP1 GUSB GVQW3 HARS2 HBA1 HBQ1 HCN1 HDIP1 HEATR3 HECW1 HECW2 HERC1 HHAT HIC2 HIVEP2 HIVEP3 HMGCLL1 HMGCR HNRNPLL HOMER1 HOOK1 HPCA HR HRH1 HRK HS3ST2 HS3ST4 HS3ST5 HS6ST3 HSD11B1 HSPA12A HSPB3 HTR1E HTR2A HTR5A HTR7 HYAL3 HYDIN HYKK HYLS1 ICA1 ICA1L ICAM5 ICE1 IER5 IFT54 IFT56 IFT57 IGFBP2 IGFBP5 IGSF21 IGSF22 IGSF9B IL12RB1 IL12RB2 IL33 IL36R IMPG1 INCENP ING2 INHA INKA2 INPP4A IQSEC2 IQSEC3 IRAK1BP1 ISLR ISLR2 ITGA11 ITGA3 ITGB1BP1 ITGB8 ITIH4 ITPKA ITPR1 JAG2 JAK3 JAKMIP1 JAKMIP2 JAZF1 JCAD JHY JMJD1C JPH1 JPH3 JPH4 KALRN KATNAL1 KATNB1 KBTBD8 KCNA1 KCNA4 KCNB1 KCNB2 KCNG3 KCNH1 KCNH3 KCNH4 KCNH6 KCNIP3 KCNIP4 KCNJ6 KCNJ8 KCNJ9 KCNK1 KCNK10 KCNK12 KCNK9 KCNMA1 KCNMB4 KCNN1 KCNN2 KCNQ2 KCNQ3 KCNQ5 KCNS2 KCNT1 KCNT2 KCNV1 KCTD1 KCTD16 KDM1B KHDRBS2 KHDRBS3 KIAA0319 KIAA0513 KIAA0753 KIAA0825 KIAA1549 KIAA1549L KICS2 KIF17 KIF21B KIF5A KIF9 KIFAP3 KIRREL3 KLF10 KLF8 KLHL1 KLHL2 KLHL29 KLHL3 KLHL4 KLK5 KLK7 KNTC1 KRT86 KSR2 L2HGDH L3HYPDH L3MBTL3 LAMB1 LAMC1 LARGE1 LARP1B LCA5 LCN15 LDAF1 LDB2 LGI4 LHFPL4 LHFPL5 LHX2 LIMD2 LIN7A LIPA LMO3 LMO4 LMO7 LMTK2 LNX1 LNX2 LONRF1 LPCAT4 LRFN2 LRFN3 LRFN5 LRP11 LRP1B LRP2 LRRC2 LRRC27 LRRC28 LRRC55 LRRC56 LRRC57 LRRC7 LRRK1 LRRK2 LRRN2 LRRN3 LRRTM4 LRTM2 LSAMP LSM11 LSMEM1 LTBP4 LURAP1 LY6D LYPD8 LZTFL1 MACIR MACROD2 MAEL MAGI3 MAL2 MAMDC2 MAMSTR MAOB MAP1B MAP2 MAP2K1 MAP3K21 MAP3K9 MAP6 MAP7D2 MAPK10 MAPK11 MAPK13 MAPK14 MARK1 MAS1 MAST1 MATCAP2 MATK MCM8 MDGA2 MDH1B ME1 MECR MED21 MED27 MED31 MEI1 MEIS3 MESP2 MEST MFSD6 MGST1 MICAL2 MICAL3 MINDY3 MIPEP MIPOL1 MIS18A MIS18BP1 MKX MLF1 MLIP MLXIPL MMD MMP16 MMP17 MNAT1 MNMIP1 MNS1 MORN1 MORN3 MORN5 MOV10L1 MOXD1 MPHOSPH9 MPO MPP7 MRAP2 MREG MSRA MSS51 MTERF1 MTFMT MTMR12 MTNAP1 MTUS2 MUC12 MYBPC1 MYC MYH10 MYLIP MYLK4 MYO15A MYO16 MYO1D MYO5A MYO5C MYOM2 MYSM1 MYT1L NAALAD2 NAB1 NAF1 NAGPA NALF1 NANP NAPG NAV3 NBEA NCAM2 NCAPG2 NDST3 NDUFAF7 NECAB1 NECTIN3 NEDD4L NEFH NEFL NEFM NEGR1 NEIL1 NELL1 NELL2 NETO1 NEU3 NEURL4 NEUROD2 NEUROD6 NFRKB NFS1 NFXL1 NGEF NHSL3 NIN NIP7 NIPAL2 NIPSNAP1 NIT2 NKAIN2 NKD2 NLK NLN NLRP2 NME5 NME7 NMNAT1 NMNAT2 NMNAT3 NMT2 NOCT NOL12 NOS1AP NPAS2 NPAS4 NPDC1 NPHP1 NPHP4 NPIPA5 NPM2 NPPA NPTX1 NPTX2 NPW NPY1R NR4A2 NR4A3 NRCAM NRG3 NRGN NRN1 NRP1 NRSN1 NRXN3 NTNG2 NTSR1 NUAK1 NUDT10 NUDT11 NUDT7 NUMBL NUPR2 NWD2 OCA2 ODAD3 OGG1 OLFM1 OLFM3 OLFML2B OPCML OPN3 OPN4 OPRD1 OPRK1 OPRL1 OPRM1 OPTN ORC6 OSBPL8 OTOA OTOGL OTUB2 OTUD3 OTUD7A OVGP1 OVOL2 OXR1 OXSM P2RX7 P4HA2 PACSIN1 PADI4 PAK1 PAK3 PAK5 PAOX PAPSS1 PAQR9 PARD6B PARP8 PASK PAX7 PBX4 PCDH9 PCGF6 PCLO PCNX2 PCP4 PCSK1 PCSK2 PDE10A PDE2A PDE4A PDE4D PDGFC PDIA2 PDK3 PDP1 PDXDC1 PDYN PDZD7 PDZRN3 PDZRN4 PEX5L PFKP PGBD1 PGBD5 PHACTR1 PHLDA2 PHLDB2 PHLPP2 PHTF1 PI15 PI4KA PID1 PIERCE2 PIGZ PIK3R1 PIP4K2C PIP5K1C PIR PITPNM2 PITPNM3 PKD1 PKDCC PKIA PKIG PLA2G4A PLA2G7 PLAC9 PLAG1 PLCB1 PLD5 PLEKHA5 PLEKHA6 PLEKHD1 PLEKHG5 PLEKHM3 PLK2 PLXNA2 PMS2 PNMA5 PNMA8C PNO1 POC1A POC5 POLN POLR3G POPDC3 POSTN POU3F1 POU6F2 PPARGC1B PPFIA2 PPFIBP1 PPHLN1 PPIL6 PPL PPM1E PPM1L PPP1R13B PPP1R14C PPP1R17 PPP1R1A PPP1R7 PPP2R2C PPP3CA PPP4R4 PPP6R1 PRDM8 PRELID3A PRICKLE1 PRKAG2 PRKAR1B PRKAR2B PRKCB PRKCE PRKCG PRKCI PRKCQ PRMT8 PRR16 PRRG3 PRRT3 PRSS16 PRSS23 PRSS3 PRUNE2 PSD PTCH2 PTCHD1 PTGS2 PTH2R PTK2B PTPDC1 PTPN1 PTPN20 PTPN3 PTPRB PTPRD PTPRH PTPRK PTPRN2 PTPRO PTPRR PTPRU PTRH1 PUM3 PUS1 PUS10 PUS7 PXDN PXYLP1 PYGL QTMAN QTRT2 R3HDM1 RAB11FIP3 RAB11FIP5 RAB15 RAB23 RAB27B RAB37 RAB3D RAB40C RABGAP1 RABGAP1L RABL2A RAD18 RAD54B RAD9A RAI2 RALGPS2 RALYL RANBP10 RAP1GAP RAP1GAP2 RAP2B RAPGEF4 RAPGEF5 RAPGEFL1 RAPH1 RARRES1 RASA2 RASAL2 RASGEF1A RASGEF1C RASGRP1 RASL10A RASL11B RASSF5 RBBP8 RBFOX1 RBM11 RBM20 RBM24 RBM4 RBM48 RCE1 RCOR2 RDH12 RDH13 RECQL4 REEP1 REEP3 RETREG1 RFC3 RFC5 RFLNA RFTN1 RFX8 RGS14 RGS4 RGS6 RGS7 RGS7BP RHCG RHEBL1 RHO RHOBTB1 RIIAD1 RIMKLA RIMS3 RIN1 RINT1 RIPK2 RIT2 RND1 RNF112 RNF144A RNF150 RNF175 RNF207 RNF212 ROCK2 ROPN1L RPGRIP1L RPRML RPS6KA3 RPS6KA6 RPS6KC1 RPS6KL1 RRAS2 RRP12 RRP15 RSPH1 RSPH14 RSPH3 RSPH9 RSPO3 RSU1 RTKN2 RTN2 RTN4R RTN4RL1 RTN4RL2 RWDD2B RXFP1 RYR2 SACK1D SAMD12 SAMD5 SANBR SATB2 SAXO2 SBK1 SCAI SCAND3 SCN2A SCN3A SCN3B SCN4B SCN8A SCPEP1 SDK2 SDR16C5 SEC14L5 SEC24D SELENON SEMA3A SEMA4F SEMA7A SERPINB8 SERPINF1 SERTAD2 SERTAD4 SETBP1 SFTPD SGCZ SGPP2 SGSM1 SH2D1B SH3BGRL2 SH3BP5 SH3GL2 SH3RF2 SHANK1 SHANK2 SHC3 SHISA9 SIDT1 SIPA1L1 SIRT4 SKAP2 SKP2 SLA SLC13A3 SLC16A10 SLC16A6 SLC17A6 SLC17A7 SLC24A4 SLC25A22 SLC25A34 SLC25A45 SLC26A4 SLC26A8 SLC29A2 SLC2A13 SLC2A6 SLC30A3 SLC30A4 SLC35D4 SLC35F2 SLC35F3 SLC36A1 SLC38A6 SLC38A7 SLC38A8 SLC39A10 SLC39A14 SLC41A2 SLC43A1 SLC4A10 SLC60A1 SLC60A2 SLC67A1 SLC68A1 SLC6A15 SLC6A7 SLC7A4 SLC8A2 SLC8A3 SLC8B1 SLC9A5 SLCO2A1 SLF1 SLIT1 SLIT3 SLITRK1 SLITRK5 SLN SLX4 SMAD1 SMAD3 SMAP1 SMIM17 SMIM32 SMIM43 SMN1 SMN2 SMPD3 SMPX SMS SMYD2 SNAI2 SNAP25 SNAP29 SNCA SNED1 SNRPN SNTG1 SNTG2 SNX16 SNX32 SOCS2 SOHLH1 SORCS1 SORCS3 SOSTDC1 SOX5 SPA17 SPAG1 SPAG6 SPATA18 SPATA2L SPATA33 SPATA7 SPATS2 SPDEF SPDL1 SPEF1 SPEF2 SPICE1 SPOCK1 SPON2 SPTBN2 SPTBN4 SRD5A1 SRGAP3 SRPK1 SRRM3 SRRM4 SRSF12 SSTR1 SSTR3 SSX2IP ST3GAL1 ST6GALNAC5 ST7 ST8SIA3 ST8SIA5 STAC2 STAP2 STARD4 STAT4 STAT6 STEAP1 STIL STK32C STK39 STK40 STMN2 STPG1 STRBP STRC STUM STX1A STX2 STX3 STXBP1 STXBP5L STYK1 SUSD4 SUSD5 SUV39H2 SV2B SVEP1 SVOP SYBU SYCE1 SYN2 SYN3 SYNDIG1 SYNJ1 SYNJ2 SYNPO SYNPO2 SYT1 SYT12 SYT16 SYT2 SYT3 SYT4 SYT5 SYT7 TAF4B TAMALIN TARBP1 TASP1 TBC1D19 TBC1D24 TBC1D3L TBCCD1 TBR1 TC2N TCERG1L TDO2 TDP1 TDRD9 TECTA TEDC2 TENM3 TENM4 TESC TESPA1 TEX26 TEX29 TFR2 TGFBR3L THBS3 THPO THRB TIFA TIGAR TIPE1 TLL1 TM6SF1 TM7SF3 TMEFF2 TMEM108 TMEM116 TMEM121B TMEM132D TMEM143 TMEM150C TMEM163 TMEM169 TMEM178A TMEM178B TMEM179 TMEM191B TMEM191C TMEM196 TMEM200A TMEM232 TMEM233 TMEM266 TMEM43 TMEM44 TMEM63C TMEM64 TMEM67 TMEM74 TMT1B TMTC1 TNFAIP6 TNFRSF11A TNFRSF18 TNFRSF19 TNFRSF25 TNFSF13B TNNT2 TNPO1 TNR TOM1L1 TOMM34 TONSL TOP6BL TPD52 TPMT TPX2 TRABD2A TRAF5 TRAF6 TRAM2 TRHDE TRIB3 TRIM11 TRIM17 TRIM36 TRIM46 TRIM54 TRIM58 TRIM69 TRIM9 TRIP13 TRNAU1AP TRPM2 TRPM4 TRPV2 TSGA10 TSHZ2 TSLIG3A TSPAN13 TSPAN17 TSPAN19 TTC39C TTF2 TTLL1 TTLL11 TTLL7 TUB TUBA1B TUBA8 TUBB3 TUSC3 TVP23A TWIST1 TXNRD3 TYRO3 TYRP1 UBE2E2 UBE2QL1 UBXN10 UCHL1 UHMK1 ULBP2 ULK4 UNC13A UNC13C UNC5A UNC5C UNC80 UPP2 URGCP USB1 USHBP1 USP35 USP43 USP9Y UTP4 VAT1L VEGFD VIPR1 VKORC1L1 VPS13A VRK1 VSNL1 VSTM5 VWA3A VWA7 WASF1 WDHD1 WDR17 WDR31 WDR54 WDR7 WNT10A WNT10B WSB2 WWC1 XKR7 XKR9 XRCC3 XYLT1 YBX2 YEATS2 ZBBX ZBTB18 ZBTB46 ZC2HC1A ZDHHC15 ZDHHC23 ZFHX2 ZFP64 ZFP69 ZFR2 ZFYVE28 ZGRF1 ZKSCAN3 ZMYND12 ZNF101 ZNF16 ZNF184 ZNF189 ZNF19 ZNF2 ZNF200 ZNF208 ZNF214 ZNF215 ZNF233 ZNF239 ZNF26 ZNF264 ZNF28 ZNF280C ZNF30 ZNF304 ZNF329 ZNF341 ZNF354A ZNF365 ZNF382 ZNF385B ZNF391 ZNF418 ZNF420 ZNF426 ZNF432 ZNF436 ZNF439 ZNF440 ZNF441 ZNF449 ZNF461 ZNF493 ZNF500 ZNF519 ZNF527 ZNF549 ZNF563 ZNF589 ZNF594 ZNF623 ZNF626 ZNF658 ZNF675 ZNF681 ZNF697 ZNF707 ZNF727 ZNF737 ZNF749 ZNF774 ZNF786 ZNF804A ZNF823 ZNF829 ZNF831 ZNG1E ZNG1F ZRANB3 ZSCAN31 ZWILCH ZWINT ZYX
